Gene lists read by software from the paper's tables and supplementary files (Rummagene). Names were converted to human gene symbols, whatever the organism studied; row order is not kept.

Genes (425): ABLIM3, ADA, ADAMTS2, ADGRE1, ADGRG3, AIM2, AKAP19, ALAS2, ANPEP, ANXA5, AOC2, APOBEC3G, AQP9, ARG1, ARL4C, ATF6B, AURKB, AVPR1A, AZU1, B3GAT1, BACH2, BAX, BCL11B, BCL2, BCL2A1, BCL6, BIN2, BIRC3, BLK, BLNK, BMP6, BPI, BTG1, BTG2, BTLA, C1QA, C1QB, C1orf116, CASP5, CASS4, CAVIN2, CBLB, CCL19, CCL2, CCL20, CCL22, CCL3, CCL4, CCL5, CCND2, CCR1, CCR10, CCR2, CCR3, CCR4, CCR5, CCR6, CCR7, CCR9, CD14, CD160, CD163, CD19, CD1A, CD1B, CD1C, CD2, CD200, CD209, CD22, CD226, CD24, CD244, CD247, CD27, CD274, CD28, CD300A, CD33, CD34, CD36, CD37, CD38, CD3D, CD3E, CD3G, CD4, CD40, CD40LG, CD44, CD48, CD5, CD52, CD6, CD63, CD69, CD7, CD70, CD72, CD74, CD79A, CD79B, CD80, CD81, CD83, CD86, CD8A, CD8B, CD9, CHI3L1, CHI3L2, CLC, CLEC10A, CLEC4D, CLEC4E, CLU, CMKLR1, CMTM2, CNOT2, CPA3, CR2, CSF2, CST7, CTLA4, CTSD, CTSG, CTSW, CTTN, CX3CR1, CXCL1, CXCL10, CXCL11, CXCL16, CXCL2, CXCL3, CXCL5, CXCL8, CXCL9, CXCR1, CXCR2, CXCR3, CXCR4, CXCR5, CXCR6, DEFA3, DENND5B, DNM3, DOCK8, DPP4, DUSP1, DUSP2, DUSP4, EBF1, EGR1, EGR3, ELANE, ENKUR, ENTPD1, EOMES, F13A1, F5, FAS, FASLG, FCER1A, FCER1G, FCER2, FCGR3A, FCN1, FCRL1, FCRL2, FLT3, FN1, FOSB, FOSL1, FOXO1, FOXP1, FOXP3, FTH1, FUT4, FYB1, FYN, GAB2, GAPDH, GFI1B, GIMAP2, GIMAP5, GNAI2, GNAZ, GNG11, GNLY, GZMA, GZMB, GZMH, GZMK, HAVCR2, HCAR2, HLA-A, HLA-DMA, HLA-DPA1, HLA-DQB1, HLA-DRA, HMMR, ICAM1, ICOS, ICOSLG, IER3, IFITM2, IFITM3, IFNG, IFNGR1, IGBP1, IGLL5, IKZF1, IKZF2, IL12A, IL12RB1, IL12RB2, IL15, IL15RA, IL18, IL18R1, IL18RAP, IL1B, IL1R2, IL1RN, IL23R, IL2RA, IL2RB, IL32, IL3RA, IL4R, IL6, IL6R, IL7R, IRF4, IRF8, ITGA1, ITGA4, ITGAE, ITGAM, ITGAX, ITGB1, ITGB2, ITGB3, JCHAIN, JUN, JUNB, KCNE3, KDELR1, KIR2DL1, KIT, KLHL14, KLRB1, KLRC1, KLRC3, KLRC4, KLRD1, KLRF1, KLRG1, KLRK1, LAG3, LAIR2, LAMP1, LAMP3, LAP3, LAT, LAT2, LCK, LEF1, LGALS1, LGALS3, LGALS9, LIF, LILRB4, LIPA, LRRC32, LTA, LTB, LY6G6F, LY86, LYN, MANSC1, MAP1A, MCM2, MCM4, MGST1, MITF, MKI67, MMD, MME, MMP9, MPIG6B, MRC1, MS4A1, MYC, MYLK, MYO18A, MYZAP, MZB1, NAMPT, NCAM1, NCOR2, NCR1, NCR2, NCR3, NIBAN3, NINJ2, NKG7, NRP1, NT5E, P2RX5, PASK, PAX5, PCLAF, PCNA, PCSK6, PDCD1, PDCD1LG2, PDIA4, PDIA6, PEAR1, PI3, PIK3AP1, PIK3IP1, POU2AF1, PRDM1, PRF1, PRKAR2B, PROM1, PSEN1, PTGDR2, PTGS2, PTPRC, PTTG2, PVR, QPCT, RAB36, RASGRF2, REM2, RGS1, RGS10, RIPOR2, RNASE2, RNASE6, RORA, RORC, RPN2, RUNX3, S100A10, S100A12, S100A9, SELL, SELPLG, SH3BGRL2, SLC25A37, SLC7A7, SNCA, SNX22, SPARC, SPP1, STAT1, STAT3, STAT4, STAT5A, STAT6, TBX21, TCF4, TCF7, TCL1A, TGFB1, TGFB3, TGFBI, THBD, THBS1, THY1, TIGIT, TLR2, TLR7, TLR8, TLR9, TMEM158, TMEM97, TNF, TNFRSF13B, TNFRSF13C, TNFRSF14, TNFRSF17, TNFRSF18, TNFRSF25, TNFRSF4, TNFRSF8, TNFRSF9, TNFSF10, TNFSF13, TNFSF13B, TNFSF14, TNFSF8, TOP2A, TPSAB1, TRAT1, TREM1, TRIB2, TRPC6, TSPAN32, TSPAN9, TUBB1, TXK, TXNDC5, TYMS, UBE2C, VEGFA, VMO1, VNN2, VPREB3, VPS28, VSIG4, VSIR, VTCN1, XBP1, XPO6, YBX3, ZAP70, ZBTB16, ZDHHC18, ZNF683
Column: NIHMS1653534-supplement-2.xlsx-Supplemental_Table_1-Gene
Caption: expression were significant for these signatures by Wilcoxon rank-sum test in a pairwise fashion (**Table S2**)

Paper: PMC9444344
